Paper: PMC11681642 (part 3 of 3)
Source: Rummagene, which extracts columns of genes from supplementary tables. Genes are given as human symbols even where the study used another organism, and not in the table's order.

Column: 12943_2024_2199_MOESM7_ESM.xlsx-NCL-K646R_vs_NCL-WT-GeneID
Genes (818): CTF1, TCF25, CUL9, SLC38A7, GRTP1, MTHFR, ANKS6, TAS1R3, NAV1, KAT6B, EEF1D, ZNF266, GPR19, THAP5, WDR54, MTHFD2L, ABCD3, TMEM91, CFAP69, TMEM11, KANSL3, RNF7, CIMAP1B, MKS1, TLE1, ARNT, KIF9, SGSM2, ZDHHC9, TSACC, SLC26A6, NEIL1, ITGB8, SLC38A12, FTCDNL1, RBM6, ACSL4, SLC35G1, ZNF555, CARD8, WDR53, SLC2A8, AKT2, ARMC2, PRDX1, MAPDA, ZNF493, UBXN8, BET1, TATDN3, ZNF654, DET1, ZNF558, PAX6, RILP, SEMA4C, CLCC1, TBL1XR1, GPRASP3, MYSM1, NR2C2AP, TAF12, ARID5A, POLM, RBM27, MISP3, DCAF6, WNK2, CCDC51, UROS, TFAP2A, SH3BGRL, ATP5PB, TMEM117, PFDN6, ZNF254, NLRP10, MPHOSPH9, MYLK, LRRC56, ZBED11, RNF19A, FAM185A, MPZL1, DTNB, PDIK1L, NASP, NUP43, RWDD2A, C21orf58, ZDHHC4, NUP62, DOP1A, PAXX, TSC22D4, ANKRD18A, RXYLT1, ARHGAP27, DENND4B, DERPC, UBE2W, ATXN2L, HAT1, ZNF263, LRP3, PCED1B, TIRAP, SLC25A29, NUP42, ANKMY1, IFRD2, SRRM2, B4GALNT1, IQCB1, CCDC125, ZFAND4, IL32, MPST, AP1G2, MAP3K7CL, TWF1, TMCO4, MYD88, POGZ, SEPTIN3, ANAPC16, MAPK14, DUS3L, METTL2A, SH2B3, BIVM, RSRC1, APBB3, MGA, FBXW7, PIGW, DRC9, ADAMTS6, SPINK5, MSANTD4, BMP6, IDH2, MLH1, LIN7B, ANAPC11, MPP3, ZNF638, RFX7, CFAP44, STAC, MOSPD1, SIRT5, CLIP2, ALDOC, KLC2, DAPK2, HMOX2, PPARA, FOXN1, EPB41, TNS4, COA1, HNRNPA3, TMEM139, MTSS2, UBAP2, SHLD1, LRRC75B, MAPK8IP3, LACC1, RNASEH1, NFYC, PAN3, NDUFAF7, BAX, SYNRG, ZNF789, GLMN, AURKAIP1, MAP3K3, PRMT3, ARSG, SRPK2, ANAPC10, KRABD5, SNAP25, UBE2L3, PRPF40B, PPP2R2D, PDE10A, CEP70, MUTYH, CDK1, SLC25A19, PSME3IP1, KIF24, ZNF778, PPM1A, HSCB, VLDLR, ARHGEF3, ABCC10, ZMIZ1, SPATA6L, RPL11, ZFP30, CEP72, FAM156A, FBH1, RAD51C, TCOF1, PTK2B, ZSCAN31, SCML1, ZFP62, UVSSA, RPL36, UPP1, BRF1, SAMD4A, GSTM3, ZNF562, CLOCK, TTLL9, MAMDC4, MBLAC1, KLHDC10, UBL7, ASH1L, ELK3, RDH13, GIGYF2, C1orf116, BRSK2, FOXRED2, TRANK1, UBR7, PAPOLG, GULP1, NCR3LG1, TDP1, MEIS2, H4C15, RASSF8, ANKRD33B, ZNF75D, NSUN6, SIKE1, ARB2A, MTX2, PICK1, ZNF397, SLC3A2, ARRDC1, GPR161, IL31RA, MUS81, MED23, TAMM41, ADAM17, ZNF655, LLGL2, NBAS, PDIA5, PHF21A, SGMS2, RANGAP1, HAGHL, JKAMP, TTL, TSEN2, HPCAL1, ZZEF1, WDR19, ZNF530, SP100, UBE2L6, IKBKG, NBPF11, RTF2, ZNF107, ADAT2, TSPAN4, TTC12, CCDC120, CCDC7, HELQ, CEPT1, PPRC1, MMP17, IMMP2L, RILPL1, N4BP2L2, COMMD6, TARBP2, POU6F1, MBTD1, CEP55, SLC9A7, ZNF33B, POLH, CNOT2, GATD3, NR4A1, ZNF362, STXBP2, SMUG1, ZCCHC10, CALD1, MAPKAPK5, M1AP, IL1RAP, ACSL1, PAK1, ATP5MC2, RAB5B, MOK, SIM2, CDH13, ZNF205, PACRGL, PMS2, PLOD3, ZNF311, SAMD9L, CLCN2, ZNF836, DYNLL2, TRMT11, PRIMPOL, NT5C2, MRI1, MRPS11, EVC, HEATR5B, TTC3, CCNI, DUSP28, DCTN3, UBN2, GARIN5A, TEX264, SREK1, IGFN1, TGFBR1, CTNS, ASB3, ARHGEF9, TBC1D16, KIF27, PPDPF, RELCH, BRD10, GOLGA3, HCCS, VWDE, ENOX2, TSPAN15, PTRH1, TTBK2, ADA, KBTBD4, KLHL36, UBE2G1, SLC25A23, HYI, SLC7A1, STX1A, PAQR4, ARFRP1, ASPH, CIT, HINFP, TCF7L2, REPIN1, NBEAL1, THRB, METTL23, TMEM63B, RSPRY1, ZBTB7B, METTL6, CWC25, CFDP1, MYLK3, TM9SF1, ZNF3, TENT2, CELF1, ADAMTS13, SUV39H2, TYW3, ZNF346, ZNF875, PARD6A, SH3TC1, ERAP1, GNPNAT1, ADARB1, NTPCR, COMMD4, RTTN, PTCH1, SHKBP1, ERCC2, UBP1, GSDMB, NAV2, ZNF510, NAAA, DYRK2, MARF1, ELOC, KATNAL2, HM13, CDC42SE1, NARS2, KIAA0825, ZNF202, IFT80, MAGED2, FNBP1, NPC1, MLXIPL, RBM39, SMC1B, CDKN2D, ZFP90, THOC2, ADCY3, PSMG1, DHX38, MAD1L1, ARPC2, MYO1B, RHPN1, DNASE1, STX2, SEMA6C, AFTPH, EPS15L1, TTC21A, EHF, TCP11L2, APEX1, JPH2, ZNF26, ZFAND5, DAG1, ABCC8, ADSS1, PIDD1, TRIP10, ARHGEF40, ZC3H11A, STAT2, SRSF11, WASHC2C, IQCE, ASCC2, SYNGR1, CREB3L4, KYAT1, BABAM2, ATP13A2, SLC50A1, RELL2, USP40, ACACB, SS18, CARD14, MEIS1, CGGBP1, HEXIM2, NDOR1, BAZ2A, BCAS3, CPLANE1, SMYD4, EIF2B3, PABPC1L, RNF13, PAQR6, RPL37, PDE4DIP, IL17RC, CERS4, PDE8B, RRP8, SAXO5, PRDM8, PEX5, FHIP1B, CBARP, PABPC4L, HLA-DMB, TEX10, SLC4A2, LCN15, CD55, DTWD1, KIAA0040, OAT, TSPYL2, ACOX1, ISCU, ZNF229, NOL8, IVD, FAM227A, IFI27L1, NBPF3, ZCCHC4, METTL2B, DNAH5, CDCA3, ZNF140, USP45, TCTN1, GALK2, DPP8, RPS6KA4, FBXL2, MCTP2, TOM1L1, ZNF774, MIX23, TSLIG3C, METTL15, TRMT2B, GALNT7, NFATC2IP, KLHL17, ZNF276, KLHL27, SLC39A14, RAB5IF, DDR1, LARP4, PSPH, CMC1, NFATC3, DNAH14, ZNF24, SNX19, RPL17, NBPF19, MOV10, AVL9, CCDC186, SLC35B3, ATP11A, PLSCR3, RAPH1, STK38L, HELLS, SPAG1, TMEM9, METTL26, ITGB1BP1, MRTFB, TRERF1, ETFA, ARMCX5-GPRASP2, B4GALT3, CLDND1, ST7L, TCF12, CENPL, ODAD2, TRIM14, MEPCE, ZMAT5, ATP6V1E2, SFI1, VCF2, CASP10, NDUFC1, TMEM9B, UBFD1, MACROH2A1, CCDC91, NIT1, RPS6KA3, ABCC3, FANCI, ALKBH2, PARP8, NUDT5, ARID5B, HMCN2, METTL21A, RUBCN, AIRIM, HACE1, ARHGDIA, ZFYVE16, OSMR, UBE4B, KCNN4, RAB4A, MTRF1L, LAMA3, CREM, INIP, NEIL2, SEMA3F, ABCD4, ZNF319, TSR2, RNF121, GOLGA8A, NAB1, MBOAT7, EXO5, ZBTB21, ALG10B, ZBTB35, ZNF320, HUWE1, ZNF449, TRIM66, JUP, FOXM1, NLRP1, PHF14, EXOC2, SORBS2, SHROOM1, RPL10, SUPT3H, CEP152, IMMP1L, SLC2A13, PGBD2, THOC5, PRORP, ERGIC1, OSBPL8, METTL25B, AIG1, CDK11B, LBR, NUDT7, LPIN2, NPAS1, DPY30, MGMT, ZNF618, ESYT1, ANKS3, TMEM132A, PIKFYVE, DHRS12, ZNF75A, NBR1, SULT1A1, RABGEF1, SCRN2, TSPO, CDKAL1, RPS6KA5, EVPLL, ZGRF1, TRAPPC10, DPM1, NECAP2, SEMA4D, CCP110, GIGYF1, CLHC1, TRAPPC2L, CEP295, GGT1, PLEKHG2, TIMMDC1, SMIM14, ROR2, USH1C, ABL2, FANCL, SAMD12, UBE2D1, ZNF684, DNAJB12, PKD1, RPS19, ARSJ, RWDD2B, IDUA, TCF3, ZSCAN32, RBM19, SETDB1, PTGR1, DENND10, CPEB3, ZNF747, RABL2B, SEPTIN2, MSH5, SUN1, SEZ6L2, ZNF559-ZNF177, STYX, MSL1, ZDHHC16, ERCC1, AGBL5, NOD1, MBD1, PPP1R7, SKA3, TRIP4, ATXN7L3, ARHGAP10, TRPT1, NAT1, TPRA1, DPAGT1, PPFIBP1, PLEKHH3, ATG4B, PIEZO2, CDC16, RABGAP1L, MMAB, NRDE2, SMARCD3, ZNF41, PHTF2, IKBIP, PPP1R8, CYLD, SRP72, ANKRA2, NEGR1, DCAKD, ZNF114, NXT2, DENND4C, MED22, ERAP2, EXD3, SPINK13, SNF8, BANF1, IRF3, OBSCN, SCPEP1, CAP1, ZNF280D, ZNF23, YEATS2, SMIM19, TBC1D5, SPEF2, DICER1, METTL27, THRAP3, SLC6A6, STYXL1, RCAN3, INTS6, MIPOL1, ELP3, KLHL24, ZNF619, TNFRSF25, MBD3, RAD51D, SLC29A2, CTNNBIP1, DNAAF9, FBRSL1, KIF1B, SLC25A35, SMG7, PEMT, FCHSD2, EPS8L2, AKAP13, POM121C, GTF2H1, HSH2D, UBE2V1, LIN54, ZNF34, CLASP1, STEAP3, CYP39A1, FAM81A, CES2, PPIP5K1, MAP1LC3A, MIOS, PRKRA, DRAM1, PPP1R13B, HORMAD1, ANAPC15, DCTN2, HIF1A, BOK, RSPH3, TASP1, CCDC159, SLC25A39, ZNF532, KIF1C, HSDL2, SNRPN, SPRING1, DIAPH1, CEP57, PLEKHA1, ASPRV1, CPM

Column: 12943_2024_2199_MOESM7_ESM.xlsx-NCL-K398R_vs_NCL-WT-GeneID
Genes (950): IL7, WDR11, PEX16, CERS1, BCL2L2, JPH2, RNF182, GON4L, UBA52, THUMPD2, ZBTB43, CLHC1, RGL2, DNAAF3, DLGAP4, METTL21A, ARHGEF10, DMXL1, SMAD7, ARFIP1, ANKRD11, CHRNA5, BICD1, GUSB, SEMA4B, MEPCE, KMT2B, STX16, PSMD13, TIMMDC1, SLC50A1, CCDC120, STK36, JUP, POLQ, ZNF346, PLEKHG2, FNDC3A, KIF18A, MNT, BCL2L2-PABPN1, EEF1D, OR1F1, ZNF618, BOLA2, ARID5B, RAPGEF3, SYNGR1, CATSPER1, PDE4DIP, NTPCR, ZNHIT6, CD320, ARMCX5-GPRASP2, TASP1, COX18, ZNF555, KCTD17, VDAC2, TMCC1, GAS2L1, TNS4, HDAC4, PHTF2, NBEAL1, DDAH1, MAP4K4, SRPK2, CEP350, PDXDC1, STX2, ACACB, PHF21A, BRCA1, FAM168B, CANT1, ANXA2, SIDT2, RB1CC1, C5, MGA, PIGN, NBPF15, FOXM1, HNRNPA3, RHOQ, ZSCAN31, DUSP16, LIN54, MZT2A, PCM1, COPG1, RFX7, ZNF202, DPP8, MINAR1, TMEM9, TRMT2B, GABRE, COQ3, TIMM9, ZSCAN32, NFIB, TSC22D4, CEP68, STK40, KIN, FBXO41, ITGB1BP1, TTC12, ZNF630, KMT2C, PEAK1, VTI1A, DMKN, DHRS12, SSR4, SIRT3, TMEM184B, ITGB2, METTL23, GPR161, SLC35D4, OPTN, COL4A3, ABCC8, POLH, ICE2, CUTA, SANBR, TNS2, CEP152, NCAPH2, LPCAT4, ZNF160, COA1, MECR, DOP1A, LACTB, DTX2, TOP6BL, RECQL, NBPF11, ANO6, SSBP1, TRIM31, ETHE1, MARCHF2, SBNO1, RGS12, HCFC1R1, ORC2, TAS1R3, CLCN2, TBC1D16, NFATC2IP, HMCN2, MID1, TSLIG1, MTRFR, ACOXL, HNRNPL, RAPGEF1, CACNA2D3, TUBG2, ZNF569, SMUG1, DYNC2I2, OSBPL8, RNF121, A4GALT, IRF7, ARMC6, PPOX, PDE10A, NXT2, ZFAND5, IFI27L1, TCF3, SEC13, ACOT8, DENND10, ALDH4A1, RESF1, PHYH, OGFOD2, TUT4, CNTROB, DUSP18, KAT6A, ABCC10, GNB1L, ATAD3B, PRPSAP2, MBD5, ALG13, NME6, CCDC126, ZNF875, TRIM26, FOXN1, CCNY, ODR4, ZNF23, ZNF185, PHF19, IL32, VPS26A, WIPI1, RABL2A, MGRN1, FANCD2, ABCC2, ABCD4, MSANTD4, HEXA, DHX40, ZNF84, SLC35F6, FNBP4, ZNF558, TLE1, UPF3A, COL4A4, REV1, WNK2, PTK2B, KLHL20, NBPF9, STK11IP, LCN15, ZMYM1, AMIGO1, EPHB2, ZNF584, ADAT2, MTG2, SSH1, CENPK, CCNL2, BICRA, CCDC97, NADSYN1, AFF1, ISG20, FHIP2B, SLC38A12, CEP83, BCAP29, SIX4, XPO6, FTCDNL1, ATP6V1H, ATXN7L3, ZDHHC6, SLC38A10, TBL1XR1, PAK1, GATAD2A, CACNB3, SULT1A4, MIPOL1, MAP3K3, ZNG1E, CIT, PPFIA4, TBC1D7, PTCH1, TRAPPC2L, NPIPB4, TRPM4, SLC25A19, ARMCX2, LRRFIP2, MOK, MITD1, BAX, POLD1, CDH24, TMEM135, RAD51C, SMC5, NLRP1, INTS4, PLEC, HSD17B4, SLC2A11, SUV39H2, DONSON, RABGEF1, CCDC14, TIMM8B, EDRF1, ARHGEF33, ZNF311, ALDOC, MISP, PRMT7, SGSH, RMND5B, CPSF7, STAG2, MAGI1, ZMIZ1, IFT22, ATG16L2, AK7, SNRPN, COL25A1, LEF1, ZNF692, SYBU, ABHD3, CEP164, DERL2, SF3B1, DNASE1L1, SMN1, RPL10, SLC35B1, TYSND1, MMAB, PLXNA3, HYAL1, MIA2, CENPC, IFT52, TSPAN4, ACSL4, LMO7, TMCO4, NMRAL1, TBC1D7-LOC100130357, MBD1, UBFD1, KIAA1191, ENTPD6, ABCC1, CCDC68, CWC25, ZNF654, PRKAA2, TNFSF12-TNFSF13, BRD10, XPNPEP1, GORAB, PPP2R2D, SLC22A5, RILPL1, DUSP28, EFCAB13, TBC1D5, CLCC1, COX6B2, SERPINB6, ARHGEF16, LIMA1, CBARP, MCM8, BACH1, DRC8, LTBP4, NEO1, PPP1R26, LRRC56, FCSK, LUC7L, APOL1, GART, LPCAT1, THUMPD3, BTBD7, BBS7, GLRB, EXO5, ARL4A, REV3L, CDKAL1, SORL1, EIF4G1, STAT5A, BRSK2, GLTPD2, HP1BP3, SNRNP48, FCHSD1, ZNF320, PYM1, PTPN3, ATM, PPP1R12A, MKLN1, DMAC2L, ACAD10, PIGV, WDR74, MBD3, SLC67A2, OIP5, DNMBP, KLHL27, TPM1, AZIN1, TASOR2, TMEM234, PGAP2, USP10, GRB10, NUP43, PAM, TATDN3, DECR1, FAT4, DRC9, POLR2F, MTIF3, ITGB8, ASCC2, LMBRD2, GFUS, DNAAF9, CEP290, ZC3H7B, VAMP7, PPARA, PSPH, LOXL3, AP1B1, UBAC2, GRAMD2B, NPHP4, TRIM74, VAX2, RAB29, PICK1, COPS3, MMP17, EPS15L1, WDR31, BLM, ZNF397, FBXO25, REXO1, ST6GALNAC6, ERBB2, PPP1R13L, FLNB, SMIM19, HMGCS1, UBAP2, PIGT, STXBP2, TYW3, NAT1, CCNP, NAP1L4, ANKEF1, CFL2, MRPL52, CDC45, MPDU1, MPHOSPH9, WIPI2, C18orf54, SEC23IP, RBFOX2, R3HDM2, RPUSD3, FSTL3, JPH1, UBE2T, RCBTB2, NDUFAF7, TCIRG1, PDP2, UBP1, ASXL1, ZNF174, LRIG2, SMG9, ING4, WDR13, IRAK1, CTNNBIP1, CDK7, ADAMTSL4, VARS2, GULP1, ETV1, EPS8L2, SLC22A15, SH2B3, GPR156, UGGT2, UNKL, GSDME, SPP1, CRCP, ZNF420, ALKBH2, FANCA, OBSCN, RAPH1, ESYT3, C2CD5, CAMTA1, SHLD2, MDH1, NUP42, NCSTN, RPL6, TBK1, POLG2, YWHAZ, C2orf42, ZNF283, ZNF449, OLR1, ERI3, IRF3, NDUFB9, TMEM175, GNL3, MED13, PCYT2, LRRC27, LSM14A, EMC1, ABHD11, SLC1A4, TPRA1, IGF2BP3, CLN3, CCNI, SFI1, MED22, KNTC1, ASNS, TOP3B, NCOA2, SCRN2, SETD5, HPCAL1, LARP1, MCRIP1, POLR2E, IBTK, ERAP2, DCTN3, GPX1, PKN3, CEP120, ACTN1, WWC1, N4BP2L2, DNM1, FAM185A, BMAL2, TAB2, ZNG1F, RNF8, FKBP7, LTBP1, TBC1D25, CELF1, CD44, UBASH3B, M1AP, EIF2AK3, DEPDC4, PEX5, USO1, NANS, TSPAN17, TECR, CLEC16A, TMEM218, KCNMB3, IQCJ-SCHIP1, DDX50, COL9A3, MYLK, PIDD1, SCRN3, ADCY9, STX3, ZDHHC4, PLEKHA7, PBRM1, LZTFL1, WDR90, TAOK2, NAAA, METTL26, SAV1, TSEN34, ST7L, MGAT5B, NOL9, LETMD1, DGKE, MSH5, ZNF841, TSACC, KHSRP, GNB3, KBTBD4, SMIM7, DDX41, GRIPAP1, PRMT2, ZNF12, PARP6, SLC25A35, KAT6B, RPS27, MIF4GD, ANKRD42, ABCA5, NOXA1, RRAGB, ATP11A, RALA, SEMA3B, RBM6, EFL1, AIRIM, IL20RB, SMG1, EIF6, NSUN6, ARK2C, EIF2D, FBH1, ARID4A, ACTMAP, OTUD3, CRLS1, COX14, AVL9, YAF2, MICOS10, PSME3IP1, PLA2R1, MARF1, GLT8D1, UPP1, KLHL35, SPIN2B, TRA2B, NOMO2, NCBP2, INTS10, LOC112694756, ZNF234, NXF1, APBB2, NRM, ZNF594, CPLANE1, GALK2, R3HCC1L, GGT1, LRRC75B, ENKD1, HOMER3, TTC13, PRMT5, MLST8, ELK4, MCTP2, CLPTM1L, NRDE2, NOL4L, GNPAT, PPP6R2, TANGO2, ANO4, SLC35G1, KIF24, RBM23, LRRC23, TMEM68, KHNYN, LARP4, MRPL18, SMC1B, UBE2L3, PTP4A1, MTIF2, SLC19A1, TTC33, PAICS, FRK, NUDT22, PTK2, DDX5, KPNA5, RBM39, TRAF3, PTOV1, NEIL1, XDH, TDP1, OTUD5, TAB3, SCHIP1, UBL7, DZIP1, UBE3B, PSMB2, FIGN, ULK2, SLC39A9, IL17RC, BCAS3, ABCA7, ZFP30, ZNF254, SEMA4C, ZNF319, SASH1, CHD4, TTLL3, DXO, CEP57L1, DDIAS, BRWD1, TNFAIP2, DCAF17, CHD2, DGUOK, ZBTB7B, RPRD1B, DBF4, STRN4, PHYKPL, STARD3, RAP1GDS1, MRI1, CDCA3, MSTO1, C16orf46, SMC4, POFUT2, ST7, ESAM, FOXRED2, UBB, SKA3, RACGAP1, MCM3AP, PAGE1, ZNF180, CUL9, EIF2S2, PUS7, SEC31B, SFXN1, DAG1, LONRF3, RPN2, JAK2, RERE, INF2, B3GALNT2, EDC3, SETMAR, RRP8, STRIP1, ADGRA2, FCHO2, AURKAIP1, TTC4, ANAPC11, GMNN, KRIT1, SLC20A2, SS18, SLC7A6, RPL11, NRP1, PACRGL, PMF1, MTARC1, ZC3H13, NPAS1, EPB41L5, CLTB, SIKE1, ENOX1, CEP44, STAT6, MEIOC, ZNF45, DSE, HACE1, STEAP3, CRELD1, RDH13, TXNL4A, CDKN2A, DDR1, TTC28, CDK11A, EHBP1, ZNF674, CSNK1D, ZNF266, ZNF91, NUTF2, ENTREP3, CHD3, FAM13A, SPIRE1, TCP11L2, SAMD10, RAC1, SPINDOC, SRRM2, SPRYD7, NLRC5, SEMA4F, ZNF25, SP100, ZNF75A, CACFD1, CDK12, AKTIP, SIRT6, PARD6A, PAXIP1, CAPS2, ZFAND6, SNED1, CCDC180, NAT9, AGAP3, RSRP1, TRAF7, CPNE7, VPS29, POLD2, POLM, MAPKAP1, TMEM156, EXOC3L4, SLC25A14, UBA3, LYPLA1, NBPF19, AP1S2, INTS14, PPP2R2A, WDR19, TMEM117, NAA16, DPF1, SMU1, THOC2, ZNF544, ZBTB26, SNF8, LAMA3, ZP3, RBPJ, IGFN1, RNF7, FRMD8, CD59, WASHC2C, MTERF2, EIF1AD, PAQR5, MTHFR, PSMC3, COASY, TMEM14C, AGO1, RSPH3, CDCA2, THBS3, COL27A1, ANAPC10, HMGN1, PHTF1, BCS1L, ZNF205, CACNB1, B4GALNT1, KATNA1, DERL3, CIMAP1B, PYCR1, TMEM267, FRG1, GAPDH, ACSF2, MVD, SRP19, TCF7L2, RANBP17, RO60, HDAC9, SWI5, AP1G2, ZNF229, MAGEA3, NEIL2, CLPX, PAN3, DUS3L, JADE2, BRIP1, DPH1, HPF1, ZCCHC4, REPIN1, ALOX5, KANK1, B9D1, DNAH5, CASP8, CDYL, TBC1D22A, COPZ2, CAMLG, DNAJB12, PIGB, DDX42, ATG10, RWDD4, GBA2, FAM219B, SCAF1, SMG5, SLC10A3, SRSF11, KIFC3, SLC29A1, TMEM87B, RPL17, MRPL10, EHF, LOC102724594, EBPL, C1orf116, ZNF573, THRB, GUF1
